Paper: PMC12112407 (part 1 of 3)
Source: Rummagene, which extracts columns of genes from supplementary tables. Genes are given as human symbols even where the study used another organism, and not in the table's order.

Column: pone.0322130.s001.pdf-0-Unnamed_0
Genes (7): GAPT GPR65 H4C6 ITGA4 NTM SAA2 TPSB2

Column: pone.0322130.s001.pdf-0-Unnamed_1
Genes (14): GAPT GPR65 H2AC14 H2BC10 H4C6 ITGA4 NTM S1PR4 SAA2 SPRR2F STAR TCF21 TPSB2 ZNF683

Column: pone.0322130.s001.pdf-1-GPR65
Genes (9): GPR65 H2AC14 H2BC10 IKZF1 LY6G5B STAR TCF21 ZNF527 ZNF683

Column: pone.0322130.s001.pdf-1-MNDA
Genes (52): ABI3 ADAP2 AIF1 BIN2 BTK C3AR1 CCR1 CCR5 CD37 CD3E CD4 CD53 CD84 CSF1R CSF2RB CYBB DDX39B DOCK8 EFCC1 EVI2B FCGR3A FERMT3 FGL2 FOXL2 GIMAP4 GPR34 H1-4 H1-5 H2BC10 H3C11 H4C4 HAVCR2 HCK IL2RB ITGAL LAPTM5 LILRB1 LRRC25 LY86 MS4A6A MS4A7 MSR1 NFAM1 PLEK RCSD1 RNASE6 SASH3 SLA SPI1 TAGAP WAS ZNF569

Column: pone.0322130.s001.pdf-1-IKZF1
Genes (12): C3orf80 CD180 DRC1 H2BC13 IKZF1 MYCT1 OMD PIK3R5 TMEM200A ZEB2 ZNF549 ZNF763

Column: pone.0322130.s001.pdf-1-TAGAP
Genes (50): ADAM12 ADAMTS12 ADGRL4 ANTXR2 ARHGAP31 ARHGEF6 ARMC3 BTK C1QTNF6 CDH11 CFAP184 CFAP45 CFAP90 CLMP COL3A1 COL5A2 COL6A3 COLEC12 DAB2 ECM2 EMILIN1 ENKUR FAP FILIP1L FRMD6 GASK1B GLT8D2 H1-5 HEPH IL10RA INHBA IRAG1 ITGAL MEIS3 MSRB3 NCKAP1L OLFML1 POSTN PRRX1 RSPH4A SRPX2 TMEM158 VCAM1 VCAN WDR38 ZEB1 ZMYND10 ZNF134 ZNF419 ZNF844

Column: pone.0322130.s001.pdf-2-NCKAP1L
Genes (54): ADAM12 ADAMTS2 APBB1IP ARHGAP9 ARHGEF6 ASPN BIN2 BTK CD300C CD4 CD53 CD84 CD86 COL11A1 COL3A1 CSF1R CSF2RB CYBB CYTH4 DOCK8 EVI2B FAM78A FAP FBN1 FERMT3 FN1 FYB1 HAVCR2 HCK IL10RA ITGAM KCNE4 LAIR1 LCP2 LOX MPEG1 NCKAP1L NFAM1 PLEK POSTN PTPRC RCSD1 SAMSN1 SASH3 SIGLEC7 SIGLEC9 SLAMF8 SLC37A2 TAGAP TBXAS1 THBS2 TLR4 TLR7 WAS

Column: pone.0322130.s001.pdf-2-TLR7
Genes (55): ABI3 ADAP2 APBB1IP ARHGAP9 BIN2 C3AR1 CCR1 CD300A CD300C CD37 CD53 CD84 CD86 CSF1R CYBB CYTH4 EVI2B FCGR1A FCGR2A FERMT3 FGR FYB1 GIMAP6 HAVCR2 HCK IL10RA ITGAL ITGB2 LAIR1 LAT2 LCP2 LILRB1 LILRB2 LILRB4 LPXN LRRC25 MNDA MS4A6A NCF2 NCF4 NCKAP1L PLEK PTPRC RCSD1 SAMSN1 SASH3 SELPLG SIGLEC7 SIGLEC9 SLA SLC37A2 SLCO2B1 TAGAP TRPV2 WAS

Column: pone.0322130.s001.pdf-3-PIK3R5
Genes (7): CD180 DRC1 H2BC13 OMD PIK3R5 TMEM200A ZEB2

Column: pone.0322130.s001.pdf-3-MYO1F
Genes (55): ADAP2 ANTXR2 APBB1IP ARMC3 BTK C3AR1 C7orf57 CCN4 CD163 CD300A CD300C CD4 CFAP144 CFAP45 CFAP90 CIMIP5 CLMP COL11A1 COL8A1 CSF1R CYBB DAB2 ENKUR FAP FERMT3 GIMAP6 GLIPR1 H1-5 HCK IFFO1 IL10RA ITGA11 ITGA5 ITGAX ITGB2 LAIR1 LAT2 LILRB4 LRRC15 LRRC25 MPEG1 OLFML1 PLEK PRDM1 RSPH4A SASH3 SH2B3 SLA SLCO2B1 TAGAP TEKT2 TLR7 TRPV2 WAS ZMYND10

Column: pone.0322130.s001.pdf-3-FCGR3A
Genes (49): ABI3 AIF1 AOAH ARHGAP9 BIN2 C1QA CCR5 CD300A CD37 CD53 CD84 CD86 CLEC4A CYTH4 FERMT3 FGR FPR3 FYB1 GIMAP6 IL10RA IL2RG ITGAL ITGAX LAPTM5 LAT2 LCP2 LILRB1 LILRB2 LILRB4 NCF4 NCKAP1L PTPN7 PTPRC RASAL3 RCSD1 SAMSN1 SASH3 SELPLG SIGLEC10 SIGLEC9 SLA SLC37A2 SPI1 STX11 TAGAP TBXAS1 TIPE2 TLR7 TRPV2

Column: pone.0322130.s001.pdf-4-CD84
Genes (54): ADAP2 APBB1IP ARHGAP9 BIN2 BTK C3AR1 CCR1 CCR5 CD300A CD4 CD53 CD84 CD86 CSF1R CYBB CYTH4 EVI2B FCGR2A FCGR3A FERMT3 GIMAP6 GPR34 GPR84 HAVCR2 HCK IL10RA ITGAM ITGB2 LAIR1 LAPTM5 LAT2 LCP2 LILRB1 LILRB4 LRRC25 MNDA MS4A6A NCF4 NCKAP1L NFAM1 P2RY13 PLEK PTPRC RNASE6 SAMSN1 SASH3 SIGLEC9 SLC37A2 SLCO2B1 TAGAP TIPE2 TLR4 TMIGD3 VSIG4

Column: pone.0322130.s001.pdf-4-LAIR1
Genes (50): ABI3 ADAP2 AOAH APBB1IP ARHGAP9 BIN2 C1QC C3AR1 CCR1 CD37 CD53 CD86 CSF1R CYBB CYTIP EVI2B FCGR2A FCGR3A FERMT3 FGL2 GIMAP4 GPHRA HAVCR2 HCK ITGAL ITGB2 LAPTM5 LCP2 LILRB1 LILRB2 LPXN LRRC25 MNDA MPEG1 MS4A6A NCF2 NCF4 NCKAP1L PLEK RASAL3 SASH3 SELPLG SIGLEC10 SLAMF8 SLCO2B1 STX11 TAGAP TLR2 TLR7 WAS

Column: pone.0322130.s001.pdf-5-FCGR2B
Genes (54): ABI3 AIF1 APBB1IP ARHGAP9 BIN2 CCR5 CD300C CD37 CD4 CD48 CD53 CD84 CD86 CLEC4A CSF2RB CYBB CYTH4 EVI2B FAM78A FCGR2B FERMT3 FYB1 GPR84 HAVCR2 HCK IL10RA ITGAM ITGAX LAIR1 LAT2 LCP2 LILRB1 LILRB2 LILRB4 LRRC25 MYO1F NCF4 NCKAP1L NFAM1 P2RY13 PLEK PTPRC RCSD1 SASH3 SELPLG SIGLEC7 SIGLEC9 SLA SPI1 TAGAP TIPE2 TLR4 TLR7 WAS

Column: pone.0322130.s001.pdf-5-CCR5
Genes (6): CCR5 ENKUR FAM81B GIMAP8 RSPH4A ZNF222

Column: pone.0322130.s001.pdf-5-PTPRC
Genes (39): ARMC3 C7orf57 CAPSL CCR1 CD2 CD3E CD86 CFAP144 CFAP184 CFAP45 CFAP90 CIMAP3 CIMIP1 CYTH4 DRC2 EVI2B FYB1 GIMAP4 GIMAP6 GIMAP7 HAVCR2 IL10RA IL2RG LAIR1 LCP2 LILRB4 LRRC46 MORN5 NCKAP1L PRR29 RCSD1 ROPN1L RSPH4A SASH3 SLAMF8 TEKT2 WDR38 ZMYND10 ZNF45

Column: pone.0322130.s001.pdf-6-SLC37A2
Genes (55): ABI3 ADAP2 APBB1IP ARHGEF6 C3AR1 CD163 CD300A CD37 CD86 CLEC7A CSF2RA CYTH4 EVI2B FCGR1A FCGR2A FERMT3 FGL2 FGR FPR3 FYB1 GIMAP4 GIMAP6 GNA15 GPR34 HAVCR2 HCK IL10RA IRF8 ITGAM ITGAX LAIR1 LAT2 LCP2 LILRB4 LRRC25 MNDA MPEG1 MS4A6A MS4A7 MYO1F NCF2 NCF4 NCKAP1L OSCAR PLEK PTPRC SAMSN1 SASH3 SELPLG SLCO2B1 TBXAS1 TIPE2 TLR2 TMIGD3 WAS

Column: pone.0322130.s001.pdf-6-SLCO2B1
Genes (54): ADAP2 AOAH APBB1IP BIN2 C3AR1 CCR1 CD163 CD53 CD84 CD86 CFAP184 CFAP45 CSF1R CYBB CYTH4 EVI2B FCGR2A FCGR3A FGL2 FYB1 GIMAP4 GIMAP6 GPR34 HAVCR2 HCK IL10RA ITGAL LAIR1 LAPTM5 LAT2 LCP2 LILRB1 LILRB4 MNDA MPEG1 MS4A4A MS4A6A MS4A7 MSR1 NCKAP1L PLEK PTPRC RCSD1 ROPN1L SAMSN1 SASH3 SELPLG SIGLEC9 SLA SLC37A2 SLCO2B1 TAGAP TBXAS1 WDR38

Column: pone.0322130.s001.pdf-7-BTK
Genes (9): BTK CCR5 EFCC1 ENKUR IGSF21 PTPN7 RSPH4A ZNF222 ZNF571

Column: pone.0322130.s001.pdf-7-LSP1
Genes (51): AIF1 ALOX5AP APBB1IP ARHGAP9 BIN2 C1QC C7orf57 CD14 CD37 CD4 CD48 CD53 CD84 CD86 CFAP45 CIMIP1 CSF1R CYBB EVI2B FCGR1A FCGR3A FGL2 FOXL2 FYB1 GIMAP4 GIMAP7 HAVCR2 IL2RG ITGAL ITGB2 LAPTM5 LCP2 LRRC46 MNDA MORN5 NCKAP1L PTPRC RASAL3 RCSD1 RNASE6 RSPH4A SAMSN1 SASH3 SLA SLAMF8 SPI1 TAGAP VSIG4 WAS ZNF45 ZNF570

Column: pone.0322130.s001.pdf-7-C7orf57
Genes (14): ADAMTS4 C7orf57 CD209 CD300C FOXL2 GATA4 HK3 LRRC43 P2RY13 PRR29 RCSD1 SLAMF7 ZNF697 ZNF765

Column: pone.0322130.s001.pdf-7-ZMYND10
Genes (51): ADAP2 AOAH APBB1IP ARHGEF6 ARMC3 BIN2 C3AR1 CD84 CFAP184 CFAP45 CFAP90 CIMIP1 CSF2RB CXCL9 CYBB CYTH4 DCHS1 DRC2 FGL2 FLI1 GATA4 GEM GIMAP6 IL10RA ITGAL LCP2 LILRB1 LRRC10B MORN5 MPEG1 MRC1 MS4A4A MS4A6A MS4A7 NCKAP1L PEG3 PLEK PTPRC SIGLEC7 SIGLEC9 SLC37A2 SLC9A9 SLCO2B1 TAGAP TBXAS1 TEKT2 TLR4 WDR38 ZMYND10 ZNF28 ZNF813

Column: pone.0322130.s001.pdf-8-CFAP45
Genes (50): ADAP2 APBB1IP ARHGEF6 BIN2 BUB1B C3AR1 CD84 CD86 CFAP144 CSF1R CYTH4 EVI2B FCGR1A FERMT3 FGL2 FYB1 GIMAP4 GIMAP6 GPR34 HAVCR2 HCK IL10RA ITGAM LAIR1 LAT2 LCP2 LILRB1 LILRB4 LRRC25 MARCHF1 MNDA MPEG1 MS4A6A MS4A7 MYO1F NCKAP1L NUSAP1 P2RY13 PTPRC RCSD1 SASH3 SIGLEC9 SLA SLCO2B1 TAGAP TIPE2 TLR4 TLR7 WAS ZMYND10

Column: pone.0322130.s001.pdf-8-CD300C
Genes (5): CD300C FLI1 GZMH KCNE4 SIGLEC7

Column: pone.0322130.s001.pdf-8-FGR
Genes (50): ABI3 ALOX5AP ARHGAP31 ARHGEF6 C3AR1 CCL5 CD2 CD300A CD3D CD3E CD53 CLMP COL3A1 COL5A2 CRISPLD2 CSF1R CSF2RB CYBB CYTH4 DAB2 FAP FERMT3 GIMAP6 GZMA HAVCR2 HCK IL10RA INHBA LAIR1 LAPTM5 LAT2 LILRB2 LILRB4 LRRC25 MEIS3 MPEG1 MS4A6A NCF4 NKG7 PECAM1 PLEK SASH3 SELPLG SIGLEC9 SLA SLC9A9 SPI1 VCAN WAS WIPF1

Column: pone.0322130.s001.pdf-9-TLR7
Genes (8): C7orf57 FOXL2 HK3 P2RY13 PRR29 RCSD1 TLR7 ZNF765

Column: pone.0322130.s001.pdf-9-CYBB
Genes (49): ADAP2 APBB1IP ARHGEF6 BIN2 C7 CD37 CD4 CD84 CFAP144 CFAP157 CFAP45 CSF1R CYBB CYTH4 DOCK8 EVI2B FAM78A FCGR3A FGL2 FGR GIMAP6 IL10RA ITGAL ITGAM LAIR1 LAPTM5 LAT2 LCP2 LRRC46 MNDA MPEG1 MS4A6A MYO1F NCKAP1L PLEK PTPRC ROPN1L SASH3 SIGLEC9 SLCO2B1 SPAG8 SPEF1 TAGAP TIPE2 TLR4 ZMYND10 ZNF347 ZNF761 ZNF845

Column: pone.0322130.s001.pdf-9-CSF2RB
Genes (10): ANKRD22 ARMC3 CSF2RB DACT3 DIPK2B DOCK8 RASAL3 SLC9A9 ZNF799 ZXDA

Column: pone.0322130.s001.pdf-9-LILRB1
Genes (44): ADGRL4 AOAH APBB1IP APOBR ARHGAP9 ARHGEF6 BIN2 CD163 CD37 CD84 CDH5 CFAP45 CIMAP3 CYBB CYTH4 DACT1 ESAM FCGR2A FERMT3 FPR3 FYB1 GIMAP6 HIC1 IL10RA ITGAL LCP2 MORN5 MPEG1 MS4A4A MS4A6A MYO1F NCKAP1L PECAM1 PLEK PTPRC ROBO4 SASH3 SELPLG SLAMF8 SLCO2B1 TAGAP WAS ZNF443 ZXDB

Column: pone.0322130.s001.pdf-10-CD4
Genes (54): ABI3 ADAP2 AIF1 ALOX5AP APBB1IP BIN2 C3AR1 CD163 CD300A CD37 CD4 CD53 CD84 CD86 CSF1R CXCL9 CYBB CYTH4 FCGR2A FCGR2B FERMT3 FGR FPR1 GNA15 GPR34 HAVCR2 HCK IL10RA ITGAM ITGAX ITGB2 LAIR1 LAT2 LCP2 LILRB4 LRRC25 MNDA MS4A6A MYO1F NCF4 NCKAP1L NFAM1 OSCAR PLEK PTPRC RNASE6 SAMSN1 SASH3 SELPLG SIGLEC9 SLC37A2 SLCO2B1 TBXAS1 TIPE2

Column: pone.0322130.s001.pdf-10-HMOX1
Genes (55): ABI3 ADAP2 AOAH APBB1IP ARHGAP30 ARHGAP9 BIN2 C3AR1 CCR1 CD163 CD37 CD84 CD86 CKMT1B CYTH4 EVI2B FAM78A FCGR2A FERMT3 FGR FYB1 GIMAP6 HAVCR2 HCK IL10RA ITGAL ITGAX LAIR1 LAT2 LCP2 LILRB2 LILRB4 LPXN LRRC25 MNDA MPEG1 MS4A4A MS4A6A MS4A7 NCF4 NCKAP1L NFAM1 PLEK PTPRC SAMSN1 SASH3 SELPLG SIGLEC10 SIGLEC9 SLA SLCO2B1 STX11 TAGAP TLR2 WAS

Column: pone.0322130.s001.pdf-11-CD300C
Genes (10): CD300C CSF2RB DIPK2B ESCO2 FLI1 GZMH HOXD3 KCNE4 SHISA2 SIGLEC7

Column: pone.0322130.s001.pdf-11-VSIG4
Genes (55): ADAM12 AOAH C3AR1 CD14 CD2 CD300A CD3D CD3E CD4 CD84 CD8A CLEC4A CLMP COL11A1 COL3A1 COL5A2 CRISPLD2 CSF1R CYBB CYTH4 EVI2B FBN1 FERMT3 FPR3 GZMA HCK HOXD4 IL10RA IRF8 ITGAM ITGAX ITGB2 LAIR1 LAPTM5 LILRB2 LOX LYZ MPEG1 NCF2 NCKAP1L NFAM1 NKG7 NPL PBK PLEK PTPRC ROBO4 SIGLEC9 SLAMF8 SLC37A2 SLCO2B1 SPARC SPI1 TLR4 VCAN

Column: pone.0322130.s001.pdf-11-LILRB1
Genes (5): FAM78A GPR84 LILRB1 TAGAP ZNF234

Column: pone.0322130.s001.pdf-11-GIMAP4
Genes (45): ABI3 ADAP2 AOAH APBB1IP ARHGAP30 ARHGAP9 BIN2 C1QB C1QC CD4 CD53 CD69 CD84 CD86 CSF1R CYBB CYTH4 EVI2B FCGR3A FERMT3 FGL2 FYB1 HAVCR2 HCK IL10RA ITGAL ITGAX ITGB2 LAIR1 LAPTM5 LAT2 LCP2 LILRB4 MNDA MPEG1 NCKAP1L PLEK PTPRC SAMSN1 SASH3 SELPLG SPI1 STX11 ZNF227 ZNF45

Column: pone.0322130.s001.pdf-12-DIPK2B
Genes (7): ARMC3 CKMT1A DOCK8 LILRB1 RASAL3 SLC9A9 ZNF799

Column: pone.0322130.s001.pdf-12-CDH5
Genes (43): ABI3 ADAP2 APBB1IP ARHGAP9 ARHGEF6 BIN2 CD37 CD84 CD86 CKMT1B CYTH4 FERMT3 FYB1 GIMAP4 HAVCR2 IL10RA ITGAL ITGAM ITGAX LAIR1 LAT2 LCP2 LILRB2 LILRB4 LRRC25 MS4A6A MS4A7 MYO1F NCF4 NCKAP1L NFAM1 PTPRC SAMSN1 SASH3 SIGLEC9 SLA SPI1 TAGAP TEKT2 WAS ZNF44 ZNF443 ZNF563

Column: pone.0322130.s001.pdf-12-FAM78A
Genes (5): CXCR3 FAM78A LGALS7B SLA ZNF347

Column: pone.0322130.s001.pdf-12-IL10RA
Genes (53): ABI3 ADAP2 AOAH APBB1IP BIN2 C3AR1 CCL5 CD163 CD2 CD27 CD300A CD3D CD3E CD84 CD86 CYBB CYTH4 EVI2B FCGR2A FERMT3 FGR FYB1 GIMAP4 GIMAP6 HAVCR2 HCK IL10RA IL2RG LAIR1 LCP2 LGALS7 LILRB2 LILRB4 LRRC25 MNDA MS4A4A MS4A6A MS4A7 NCF4 NCKAP1L PLEK PTPRC SAMSN1 SASH3 SELPLG SIGLEC10 SIGLEC9 SLCO2B1 TBXAS1 TLR2 TNFRSF1B WAS ZNF160

Column: pone.0322130.s001.pdf-13-SASH3
Genes (47): ABI3 ADAP2 APBB1IP ARHGAP9 ARHGEF6 BIN2 C3AR1 CD37 CD4 CD53 CD84 CD86 CSF1R CYBB CYTH4 EVI2B FCGR2A FERMT3 FGL2 FYB1 GIMAP4 GIMAP6 HAVCR2 HCK IL10RA ITGAL ITGAM ITGAX LAIR1 LAPTM5 LAT2 LCP2 LILRB4 LRRC25 MNDA MPEG1 MYO1F NCKAP1L PLEK PTPRC SAMSN1 SASH3 SELPLG SIGLEC9 SLA SPI1 WAS

Column: pone.0322130.s001.pdf-13-CSF1R
Genes (51): ABI3 ADAP2 AOAH APBB1IP BIN2 C1QB C1QC C3AR1 CD2 CD37 CD3E CD53 CD7 CSF1R CYBB CYTH4 EVI2B FCGR3A FERMT3 FGR FYB1 GZMB HCK HEPH IL10RA IL2RB IL2RG ITGAL ITGAX ITGB2 LAIR1 LAPTM5 LAT2 LCP2 LILRB4 LPXN MPEG1 MS4A6A MYO1F NCF4 NCKAP1L NKG7 PLEK PTPRC SASH3 SELPLG SPI1 SRGN TBXAS1 VSIG4 WAS

Column: pone.0322130.s001.pdf-14-TAGAP
Genes (9): CXCR3 FAM78A GPR84 LGALS7B SIT1 SLA TAGAP ZNF234 ZNF347

Column: pone.0322130.s001.pdf-14-CYBB
Genes (45): ADAP2 ARHGAP9 ARHGEF6 BIN2 CD2 CD300A CD3D CD3E CD4 CD53 CD84 CLEC5A CSF1R CYBB CYTH4 FERMT3 FGR GIMAP6 GNA15 HCK IL10RA ITGAL ITGAM ITGAX ITGB2 LAIR1 LAPTM5 LAT2 LGALS7 LILRB2 LILRB4 LRRC25 MYO1F NFAM1 PLEK RNASE6 SASH3 SIGLEC9 SLCO2B1 SPI1 ZNF112 ZNF227 ZNF45 ZNF525 ZNF761

Column: pone.0322130.s001.pdf-14-MEIS3
Genes (7): CD68 CD84 CYTIP GNG2 MEIS3 NFAM1 PLXDC1

Column: pone.0322130.s001.pdf-14-FAP
Genes (51): ADAP2 AOAH APBB1IP ARHGAP30 ARHGEF6 BIN2 CCR1 CD86 CDH11 CLMP CNRIP1 COL3A1 COL5A1 COL5A2 COL6A3 CYTH4 EMILIN1 FCER1G FGL2 FYB1 GIMAP6 GLT8D2 HAVCR2 HCK HIC1 IL10RA IL2RG ITGAL ITGAM ITGAX LAIR1 LCP2 LILRB4 MMP2 MPEG1 MS4A7 MSC NCF2 NCKAP1L PDGFRB PIK3AP1 PRRX1 PTPRC SAMSN1 SASH3 SLAMF8 SLC37A2 SLCO2B1 TLR4 TYROBP VCAN

Column: pone.0322130.s001.pdf-15-NCKAP1L
Genes (55): ABI3 ADAP2 APBB1IP ARHGAP30 C1orf162 C3AR1 CCR1 CD163 CD2 CD300A CD37 CD3E CD4 CD53 CD86 CSF1R CTSW CXCL2 CYBB CYTH4 EVI2B FCGR2A FCGR3A FERMT3 FYB1 GIMAP4 GZMB HAVCR2 HCK IL10RA IL2RB ITGAM ITGAX ITGB2 LAIR1 LAPTM5 LAT2 LCP2 LILRB4 LRRC25 LSP1 MNDA MPEG1 MS4A6A MS4A7 MYO1F NCF4 PLEK PTPRC RNASE6 SAMSN1 SASH3 SELPLG SPI1 WAS

Column: pone.0322130.s001.pdf-15-CD84
Genes (7): CD84 MZB1 SIGLEC9 ZNF112 ZNF568 ZNF569 ZNF829

Column: pone.0322130.s001.pdf-15-PLEK
Genes (54): ABI3 ADAP2 APBB1IP BIN2 C3AR1 CCR1 CD163 CD27 CD300A CD53 CD79A CD86 CSF1R CYBB CYTH4 EVI2B FCGR1A FCGR2A FCGR3A FGR FPR3 GIMAP6 HAVCR2 HCK IGLL5 IL10RA ITGAM ITGB2 JCHAIN LAIR1 LAPTM5 LAT2 LCP2 LILRB2 LILRB4 LRRC25 MS4A4A MS4A6A NCF2 NCF4 NCKAP1L SAMSN1 SASH3 SELPLG SLC37A2 SLCO2B1 TBXAS1 TLR2 TMIGD3 WAS ZNF180 ZNF568 ZNF570 ZNF585A

Column: pone.0322130.s001.pdf-16-GZMA
Genes (55): ABI3 ADAP2 AIF1 APBB1IP ARHGEF6 BIN2 C1orf162 C3AR1 CCL5 CD37 CD4 CD53 CD86 COL10A1 COL1A1 COL8A1 CSF1R CYBB CYTH4 DCN DOK3 EVI2B FBN1 FERMT3 FYB1 GIMAP4 GZMA HAVCR2 IL10RA ITGA11 ITGAL ITGAM ITGAX LAIR1 LAT2 LCP2 LILRB4 LPXN LRRC25 LSP1 MYO1F NCF4 NCKAP1L NFAM1 NKG7 PODN PTPRC SAMSN1 SASH3 SELPLG SIGLEC9 SPI1 THBS2 TIPE2 WAS

Column: pone.0322130.s001.pdf-16-PLEK
Genes (51): ABI3 ALOX5AP ANTXR2 AOAH BIN2 C1QB C1QC C3AR1 CD14 CD163 CD37 CD53 CD86 CDH5 CLMP CNRIP1 CSF1R CYBB DDR2 ESAM EVI2B FBN1 FCGR2A FCGR3A FERMT3 FYB1 GASK1B GIMAP4 HAVCR2 HCK HIC1 IL10RA ITGAL ITGB2 LAIR1 LAPTM5 LCP2 LHFPL6 LILRB2 LILRB4 NCKAP1L PCDH12 PDGFRA PTPRC RECK SASH3 SELPLG SLAMF8 SPI1 TLR2 VSIG4

Column: pone.0322130.s001.pdf-17-CD84
Genes (53): ADAP2 AIF1 APBB1IP BIN2 C3AR1 CD14 CD163 CD37 CD4 CD53 CD86 CSF1R CYBB CYTH4 EVI2B FCER1G FCGR2A FCGR2B FERMT3 FGR FYB1 GNA15 HAVCR2 HCK IL10RA ITGAM ITGAX ITGB2 LAIR1 LAPTM5 LCP2 LILRB2 LILRB4 LRRC25 LSP1 LYZ MPEG1 MS4A6A MYO1F NCF4 NCKAP1L PLEK PTPRC SAMSN1 SASH3 SELPLG SIGLEC9 SLAMF8 SLC37A2 SLCO2B1 SPI1 TIPE2 WAS

Column: pone.0322130.s001.pdf-17-ZEB1
Genes (7): CFAP184 HEPH KIF14 LILRB2 PCDH12 ZEB1 ZNF780A

Column: pone.0322130.s001.pdf-17-PDGFRB
Genes (55): AEBP1 ANTXR1 ANTXR2 AOAH ASPM BIN2 CCR1 CD300A CD86 CD93 CDH11 CDH5 CFAP45 CFAP90 CLMP COL1A2 COL5A2 COL6A3 COL8A1 CTSK CYTH4 EMILIN1 FAP FBN1 FCGR1A FGR FILIP1L FYB1 GASK1B GIMAP6 HAVCR2 HCK IL10RA IRAG1 ITGA11 LAIR1 LCP2 LILRB4 LRRC25 MMP2 MS4A4A NCF4 NCKAP1L OLFML1 PRRX1 PTPRC ROPN1L SAMSN1 SASH3 SLAMF8 TIMP2 TLR2 VCAN WDR38 ZNF780B

Column: pone.0322130.s001.pdf-18-TYROBP
Genes (55): ADAMTS12 ADAP2 APBB1IP ARHGEF6 BIN2 CD163 CD300A CD37 CD86 CLEC4A CSF2RA CYTH4 FCGR2B FGL2 FGR FYB1 GIMAP6 GNA15 GPR34 HAVCR2 HCK IGSF6 IL10RA ITGAM ITGAX LAIR1 LCP2 LHFPL2 LILRB2 LILRB4 LRRC25 MNDA MPEG1 MS4A6A MS4A7 MYO1F NCF2 NCF4 NCKAP1L OLFML2B PDGFRB PLEK PTPRC SAMSN1 SASH3 SH2B3 SIGLEC9 SLAMF8 SLC37A2 SLCO2B1 TBXAS1 TIPE2 TLR2 TLR4 WAS

Column: pone.0322130.s001.pdf-18-ABI3
Genes (55): ADAM12 ADAMTS12 ADAMTS2 C1QA C1QB C1QC C1QTNF6 C3AR1 CD163 CD53 CDH11 CLMP COL11A1 COL1A2 COL3A1 COL5A1 COL5A2 COL6A3 COL8A1 COLEC12 COPZ2 CRISPLD2 CTHRC1 CTSK CYBB ECM1 EVI2B FBN1 FCGR2A FCGR3A FERMT3 FN1 FPR3 GIMAP4 INHBA ISM1 ITGA11 LAPTM5 LOX LUM MMP2 MRTFB MS4A6A PDLIM3 PLEK POSTN PRRX1 SFRP2 SRGN THBS2 TMEM158 VCAM1 VCAN VSIG4 WAS

Column: pone.0322130.s001.pdf-19-CD84
Genes (6): CD84 ECM2 MZB1 SIGLEC9 ZNF112 ZNF569

Column: pone.0322130.s001.pdf-19-EVI2B
Genes (55): ANTXR2 BIN2 C3AR1 CCN4 CD4 CD53 CD79A CLEC5A COL1A1 COL1A2 CSF1R CSF2RA CYBB CYTH4 DACT1 FBN1 FCGR1A FCGR2A FCGR2B FCGR3A FERMT3 FGR FNDC1 FPR1 FPR3 GIMAP6 HEPH IGLL5 IL10RA IRAG1 ITGA11 ITGAM ITGAX ITGB2 JCHAIN LAPTM5 LAT2 LILRB2 LILRB4 LSP1 LYZ MYO1F NCKAP1L PTPRC SAMSN1 SELPLG SLC37A2 SPI1 TBXAS1 THBS2 TLR4 TMIGD3 ZNF227 ZNF420 ZNF570

Column: pone.0322130.s001.pdf-19-FAP
Genes (14): BIN2 CFAP73 CLEC4A FAP FCGR2B H3C11 HOXA4 MRC1 SAXO4 SP110 STX11 TLR4 ZNF324B ZNF563

Column: pone.0322130.s001.pdf-19-SPARC
Genes (46): AIF1 ALOX5AP AOAH APOBR ARHGEF6 CD300A CD53 CD86 CFAP45 COL1A1 EVI2B F13A1 FCGR1A FYB1 GIMAP6 H1-4 H1-5 H3C7 HAVCR2 HCK HOXA3 HOXA5 IL10RA ITGAL LAIR1 LCP2 LRRC46 MPEG1 MS4A6A MS4A7 NCKAP1L PLEK PTPRC RNASE6 SAMD9 SAMSN1 SELPLG SLC37A2 SLCO2B1 SP100 SPI1 TBXAS1 TIPE2 ZNF136 ZNF324 ZNF791

Column: pone.0322130.s001.pdf-20-SIGLEC9
Genes (5): ROBO4 SIGLEC10 SIGLEC9 ZEB1 ZNF585A

Column: pone.0322130.s001.pdf-20-OSCAR
Genes (55): ABI3 ADAP2 AIF1 ALOX5AP ANTXR2 AOAH APBB1IP C3AR1 CCN4 CD14 CD163 CD300A CD37 CD4 CD53 CD86 CDH5 CSF1R CYBB DACT1 ESAM EVI2B FCGR2A FERMT3 FPR3 GNA15 GPR34 HAVCR2 HCK HIC1 ITGB2 LAIR1 LAPTM5 LCP2 LRRC25 LSP1 MNDA MPEG1 MS4A6A MS4A7 MSRB3 NCF4 PCDH12 PLEK RNASE6 SASH3 SELPLG SLCO2B1 SPI1 STAB1 TIPE2 VSIG4 WAS ZNF420 ZNF585B

Column: pone.0322130.s001.pdf-20-NCKAP1L
Genes (52): ABI3 ADAP2 AOAH APBB1IP ARHGAP30 C1QC C3AR1 CD14 CD37 CD4 CD53 CD86 CSF1R CYBB CYTH4 EVI2B FCGR2A FCGR3A FERMT3 FGL2 FGR FYB1 GIMAP4 GIMAP6 HAVCR2 HCK IL10RA ITGAM ITGAX ITGB2 LAIR1 LAPTM5 LAT2 LCP2 LILRB4 LPXN LRRC25 MNDA MPEG1 MS4A6A MYO1F NCF4 NCKAP1L PLEK PTPRC SAMSN1 SASH3 SELPLG SLCO2B1 SPI1 TIPE2 WAS

Column: pone.0322130.s001.pdf-21-ZEB1
Genes (5): HEPH KIF14 LILRB2 PCDH12 ZEB1

Column: pone.0322130.s001.pdf-21-FBN1
Genes (53): ADAP2 ANTXR2 ASPM BIN2 C3AR1 CD163 CD300A CD86 CDH11 CDH5 CENPF COL1A1 COL1A2 COL3A1 COL5A1 COL6A2 COL6A3 CYTH4 DCN EVI2B FCGR1A FCGR2B FERMT3 FILIP1L FNDC1 FPR3 HAVCR2 HCK IL10RA IRAG1 ITGAM ITGAX LAIR1 LCP2 LHFPL6 LILRB4 LRRC25 MPEG1 MS4A6A MS4A7 NCF4 NCKAP1L PLEK PTPRC SAMSN1 SASH3 SELPLG SLAMF8 SLCO2B1 TIPE2 TLR4 VCAN WAS

Column: pone.0322130.s001.pdf-21-SLC37A2
Genes (9): APOBR ARHGEF6 CD8A DACT1 DDX60L SLC37A2 TBXAS1 ZFP14 ZNF493

Column: pone.0322130.s001.pdf-21-LILRB4
Genes (44): ABI3 ADAP2 AIF1 AOAH APBB1IP ARHGAP31 C1QC C3AR1 CD14 CD2 CD300A CD37 CD53 CD86 CLMP CSF1R CYBB CYTH4 DDX60 FCGR1A FCGR2A FERMT3 GIMAP6 HAVCR2 HCK IL10RA LAIR1 LAT2 LRRC25 MPEG1 MS4A6A NCF4 NCKAP1L RNASE6 SASH3 SELPLG SLCO2B1 SPI1 TIPE2 WAS ZNF429 ZNF43 ZNF529 ZNF566

Column: pone.0322130.s001.pdf-22-LILRB2
Genes (6): CLEC4A FAP H3C11 LILRB2 STX11 ZNF324B

Column: pone.0322130.s001.pdf-22-FCGR2A
Genes (54): ADAM12 ADAMTS12 ADAMTS2 AIF1 C1QB C1QC CD14 CD4 CD53 COL10A1 COL11A1 COL1A1 COL3A1 COL5A2 COL8A1 CRISPLD2 CSF1R CTSK CYBB DCN ECM1 FBN1 FGR FN1 H1-4 H1-5 HCK IGSF6 INHBA ITGA11 ITGAM ITGB2 LAIR1 LAPTM5 LCP2 LOX LRRC15 LUM MMP11 MMP2 MNDA MS4A6A NCF2 PDLIM3 POSTN PTPRC RNASE6 SAMSN1 SLAMF8 SPARC SPI1 THBS2 VCAN ZNF324

Column: pone.0322130.s001.pdf-22-ARHGEF6
Genes (6): ANTXR2 ITGAL MORN5 ZFP30 ZNF10 ZNF813

Column: pone.0322130.s001.pdf-22-DAB2
Genes (55): ADAP2 ADGRA2 AOAH APBB1IP ARHGAP30 CAPSL CCN4 CD37 CD53 CD86 CDH11 CFAP90 CLMP CNRIP1 CYBB CYTH4 EVI2B FBN1 FERMT3 FGR FILIP1L FRMD6 FYB1 GASK1B GIMAP4 GIMAP6 GLT8D2 HCK HIC1 IL10RA IL2RB IRAG1 LAIR1 LCP2 LHFPL6 LILRB4 LMOD1 LPXN LRRC10B MPEG1 NCKAP1L OLFML1 PDGFRA PLEK PTPRC SAMSN1 SASH3 SELPLG SIGLEC1 SRPX2 WDR38 ZNF525 ZNF607 ZNF761 ZNF84

Column: pone.0322130.s001.pdf-23-CLEC4A
Genes (7): CLEC4A FCGR2B HOXA4 SPAG8 TLR4 ZNF563 ZNF570

Column: pone.0322130.s001.pdf-23-EVI2B
Genes (48): ADAP2 ARHGEF6 BIN2 C3AR1 CD163 CD300A CD4 CD53 CD86 CSF1R CYBB CYTH4 EVI2B FCGR2A FCGR3A FGR FPR3 GIMAP6 GPR34 HAVCR2 HCK HOXA3 HOXA5 IL10RA ITGAM ITGAX ITGB2 LAIR1 LAT2 LILRB4 LRRC25 LYZ MNDA MPEG1 MS4A6A NCKAP1L PLEK PTPRC SH2B3 SLC37A2 SLCO2B1 TBXAS1 TIPE2 TLR1 TRPV2 ZMYND10 ZNF44 ZNF607

Column: pone.0322130.s001.pdf-23-ANTXR2
Genes (7): ANTXR2 CD79A H1-5 HIC1 NBPF12 NCKAP1L ZNF345

Column: pone.0322130.s001.pdf-23-COL6A3
Genes (54): ADAP2 ADGRA2 AOAH APBB1IP ARHGAP30 CCR1 CD300A CD86 CDH11 CLMP CNRIP1 CYTH4 DCN EMILIN1 FGL2 FGR FYB1 GIMAP6 GLT8D2 GPR34 H1-3 H1-4 H3C7 HAVCR2 HCK IGLL5 IL10RA ITGAM ITGAX LAIR1 LAT2 LCP2 LHFPL6 LILRB4 LRRC25 MNDA MPEG1 MS4A4A MS4A6A MS4A7 MYO1F NBPF11 NCF2 NCF4 PDGFRA PTPRC SAMSN1 SASH3 SIGLEC1 SLCO2B1 TIMP2 TLR2 TRPV2 ZNF567

Column: pone.0322130.s001.pdf-24-NCF4
Genes (51): ABI3 ADAP2 AIF1 APBB1IP ARHGEF6 C3AR1 CD14 CD300A CD37 CD48 CD86 CSF2RA CYTH4 DOK3 FCGR1A FGL2 FGR FYB1 GIMAP6 GNA15 GPR34 HAVCR2 HCK IL10RA ITGAL ITGAM ITGAX LAIR1 LAT2 LCP2 LILRB4 LRRC25 MNDA MPEG1 MS4A6A MS4A7 MYO1F NCF2 NCF4 NCKAP1L OSCAR PLEK PTPRC SAMSN1 SASH3 SLAMF8 SLC37A2 SPI1 TBXAS1 TIPE2 WAS

Column: pone.0322130.s001.pdf-24-NCKAP1L
Genes (10): ADAMTS12 ARHGAP31 CCL3L3 CD27 CD3D HOXA3 NCKAP1L ZNF226 ZNF525 ZNF543

Column: pone.0322130.s001.pdf-24-WAS
Genes (52): ADAM12 ADAMTS2 C1QC C1QTNF6 C3AR1 CCL4L2 CCL5 CD163 CD2 CD3E CD4 CD53 CD93 COL11A1 COL5A1 COL5A2 COL5A3 COL6A3 CSF1R CYBB DAB2 ECM1 EVI2B FCGR2A FCGR3A FERMT3 GAL3ST4 GZMA HOXA5 IL2RG INHBA ISM1 ITGA11 ITGB2 LAPTM5 LPXN LRRC15 MMP2 NKG7 OLFML2B PLEK POSTN SELPLG SH2B3 STAB1 THBS2 VCAN VSIG4 WIPF1 ZNF227 ZNF304 ZNF761

Column: pone.0322130.s001.pdf-25-EVI2B
Genes (44): ADAP2 AIF1 ANTXR2 APBB1IP C1orf162 C3AR1 CCN4 CD300A CD4 CD53 CLEC5A CSF1R CYBB CYTH4 FBN1 FCGR2A FERMT3 GIMAP4 GNA15 HAVCR2 HCK IL10RA IRF8 ITGAM ITGAX ITGB2 LAIR1 LAPTM5 LAT2 LILRB4 LRRC25 LSP1 MPEG1 MYO1F NCKAP1L PLEK RNASE6 SASH3 SELPLG SLCO2B1 SPI1 STAB1 TBXAS1 WAS

Column: pone.0322130.s001.pdf-25-ADAMTS12
Genes (12): ADAMTS12 BRF1 FGR FRMD6 H1-3 IRAG1 LRRC46 OSM ZKSCAN3 ZNF430 ZNF708 ZSCAN22

Column: pone.0322130.s001.pdf-25-COL3A1
Genes (53): ABI3 ADGRA2 APBB1IP CCN4 CD37 CD53 CDH11 CIMIP1 CLMP COL6A3 COL8A1 COLEC12 CYTH4 EVI2B FBN1 FERMT3 FILIP1L FNDC1 FYB1 GLT8D2 GPR183 H1-4 H3C7 HAVCR2 HCK IL10RA ITGB2 LAIR1 LCP2 LILRB4 LMOD1 LRRC25 MMP19 MMP2 MSRB3 NCF2 NCF4 PACS2 PLEK PODN PRRX1 PTPRC ROPN1L SASH3 SELPLG SPARC SPI1 SSC5D TRPV2 WAS ZNF100 ZNF324 ZSCAN12

Column: pone.0322130.s001.pdf-26-DACT1
Genes (6): ARHGEF6 CD8A CSF2RA DACT1 DDX60L TBXAS1

Column: pone.0322130.s001.pdf-26-COL6A3
Genes (43): ABI3 ADAP2 AIF1 APBB1IP C3AR1 CD14 CD163 CD300A CD3D CD4 CD53 CD86 COL1A1 COL5A1 CSF1R CYBB CYTH4 DDX60 EVI2B FERMT3 GPR34 HAVCR2 HCK IL10RA ITGAM ITGB2 LAIR1 LAT2 LRRC25 MS4A6A MYO1F NCF4 NCKAP1L OAS2 PTPRC RNASE6 SASH3 SLCO2B1 SPARC STAB1 TIPE2 TMIGD3 WAS

Column: pone.0322130.s001.pdf-26-IRAG1
Genes (8): AOAH CLMP CNRIP1 GZMB HEATR5A IRAG1 POMK ZNF469

Column: pone.0322130.s001.pdf-26-AEBP1
Genes (55): ADAMTS14 ADAP2 APBB1IP C3AR1 CD163 CD53 CD86 CDH11 COL5A1 COL5A2 COL6A3 CSF1R CYBB CYTH4 EMILIN1 EVI2B FBN1 FCGR2A FCGR3A FERMT3 FGL2 FPR3 FYB1 GASK1B GIMAP6 GLT8D2 HAVCR2 HCK HECTD1 IL10RA LAIR1 LAPTM5 LCP2 LILRB4 MNDA MPEG1 MS4A4A MS4A6A MS4A7 MSC NKG7 PDGFRA PDLIM3 PLEK PRRX1 PTPRC SAMSN1 SASH3 SELPLG SLCO2B1 SNAI2 TIMP2 VCAM1 VCAN ZRANB1

Column: pone.0322130.s001.pdf-27-ARHGEF6
Genes (9): ANTXR2 AQP11 ARHGEF6 H1-5 HIC1 ITGAL MORN5 NBPF12 ZFP30

Column: pone.0322130.s001.pdf-27-MYO1F
Genes (49): ADAP2 ADGRA2 APBB1IP CCN4 CD37 CD86 CDH11 CFAP144 CFAP45 CIMIP1 CNRIP1 COL1A1 COL1A2 COL5A1 COL6A3 CSF1R CYBB DCN EMSY EVI2B FBN1 FERMT3 FGL2 FILIP1L FNDC1 FYB1 GASK1B GIMAP6 H1-4 IL10RA IRAG1 LAIR1 LCP2 MPEG1 MYO1F NBPF11 NCKAP1L PDGFRA PLEK PTPRC SASH3 SH2B3 SLCO2B1 TRPV2 VCAN WAS ZNF420 ZNF567 ZNF607

Column: pone.0322130.s001.pdf-27-CLMP
Genes (6): CLMP LRRC15 MAG SAMSN1 ZNF181 ZNF8

Column: pone.0322130.s001.pdf-27-EMILIN1
Genes (55): ADAP2 AIF1 APBB1IP C1QA C1QB C1QC C3AR1 CCR1 CD22 CD300A CD37 CD53 CD86 COL11A1 CYBB CYTH4 EVI2B FCGR1A FCGR2A FCGR3A FERMT3 FGL2 FYB1 GIMAP4 HAVCR2 HCK IL10RA ITGA11 ITGB2 LAIR1 LAPTM5 LCP2 LILRB4 LRRC25 MMP11 MMP2 MNDA MPEG1 MS4A4A MS4A6A MS4A7 MSR1 NCF2 NCF4 PLEK PTPRC RNASE6 SASH3 SELPLG SRGN TLR2 TNFSF13B ZNF302 ZNF324 ZNF544

Column: pone.0322130.s001.pdf-28-EMILIN1
Genes (53): ABI3 ADAP2 APBB1IP C3AR1 CD163 CD300A CD37 CD53 CD86 CSF1R CYBB CYTH4 EVI2B EXO5 FCGR2A FERMT3 FGL2 FPR3 FYB1 GIMAP6 GNA15 GPR34 HAVCR2 HCK IL10RA ITGAM ITGAX ITGB2 LAIR1 LAT2 LCP2 LILRB4 LRRC25 LSP1 MNDA MPEG1 MS4A6A MS4A7 MYO1F NCF2 NCF4 PLEK PTPRC RNASE6 SAMSN1 SASH3 SELPLG SH2B3 SLAMF8 SLCO2B1 TIPE2 TLR2 WAS

Column: pone.0322130.s001.pdf-28-CLEC7A
Genes (5): CYTH4 ITGAM KLHDC4 ZFP82 ZNF605

Column: pone.0322130.s001.pdf-28-ITGAM
Genes (48): ABI3 ADAP2 APBB1IP ARHGAP30 C3AR1 CCR1 CD163 CD300A CD37 CD86 CSF1R CYBB CYTH4 EVI2B FCGR1A FERMT3 FYB1 GIMAP6 HAVCR2 HCK IL10RA ITGAX ITGB2 LAIR1 LAPTM5 LAT2 LCP2 LILRB4 LPXN LRRC25 MPEG1 MS4A4A MS4A6A MTHFSD MYO1F NCF4 PLEK PTPRC SASH3 SELPLG SIGLEC1 SLCO2B1 STAB1 TLR2 TRPV2 WAS ZNF566 ZNF84

Column: pone.0322130.s001.pdf-29-NCKAP1L
Genes (7): ADAMTS12 CCL3L3 CD3D FGR HOXA3 NCKAP1L ZNF543

Column: pone.0322130.s001.pdf-29-CD4
Genes (55): ADAM12 ADAMTS2 AIF1 C1QTNF6 CCL4L2 CCL5 CD14 CD2 CD300A CD3E CLEC5A COL11A1 COL1A1 COL3A1 COL5A1 COL5A2 COL5A3 COL6A3 CYTH4 ECM1 FBN1 FCGR3A GNA15 GZMA HAVCR2 HCK HOXA5 IGSF6 IL2RG ITGA11 ITGAM ITGAX LAIR1 LAPTM5 LAT2 LILRB4 LRRC15 LRRC25 LUM MMP11 MYO1F NCF2 NCF4 NKG7 OLFML2B OSCAR POSTN SASH3 SNAI2 SPARC SPI1 THBS2 VCAN WAS ZNF304

Column: pone.0322130.s001.pdf-29-CYTH4
Genes (7): ADGRF5 CAPSL CYTH4 FCGR1A MYO1F VPS53 ZNF227

Column: pone.0322130.s001.pdf-29-C3AR1
Genes (47): ABI3 APBB1IP C1QB C1QC C3AR1 CCR1 CD14 CD300A CD37 CD4 CD53 CD86 CDH5 CFAP90 CIMIP1 CSF1R CYBB EVI2B FCGR2A FCGR3A FERMT3 FYB1 HAVCR2 HCK IL10RA ITGB2 LAIR1 LAPTM5 LAT2 LCP2 LILRB4 LRRC25 LY86 MS4A4A MS4A6A MSR1 NCF4 SASH3 SELPLG SMG6 STAB1 TIPE2 TNFRSF1B VSIG4 WAS ZMYND10 ZNF45
